Paper: PMC7880217
Gene lists read by software from the paper's tables and supplementary files (Rummagene). Names were converted to human gene symbols, whatever the organism studied; row order is not kept.

Column: 13045_2021_Article_1037.nxml--Abbreviation
Caption: Several laboratories have analyzed the proteome modifications associated with MSCs differentiation [**2**]  Some typical stemness genes of MSCsHMGB1KLF2MCM2CCNA2PCNAPOLA1POLD1RFC4MAD2L1CDK1CCNB1CDC45TUBA1BE2F1BIRC5BLMITGAV
Genes (17): E2F1, TUBA1B, MCM2, CDC45, RFC4, ITGAV, PCNA, BLM, MAD2L1, KLF2, POLD1, CCNB1, BIRC5, CDK1, HMGB1, CCNA2, POLA1
